Paper: PMC10360318
Gene lists read by software from the paper's tables and supplementary files (Rummagene). Names were converted to human gene symbols, whatever the organism studied; row order is not kept.

Column: 40170_2023_309_MOESM3_ESM.docx-0-Identified_proteins
Caption: To understand the functional mechanism of CCHE**1**  Additional file 3: Supplementary Table S1. CCHE1-interesting proteins>1.50 and p<0.05) identified by MS
Genes (41): AK6, ANAPC5, ATP5F1B, CDK9, DCTN3, DDX24, DHX9, EIF2S3, EIF3F, ETFA, FAF1, FGFR1, HDAC3, HMGB1, HNRNPF, HNRNPL, HNRNPM, KIF3A, LAMB3, LDHA, MLH1, NONO, P3H3, PCBP1, PDHA1, PTPN14, RAD18, ROCK1, RPL22, RPL35, RPL5, RPS18, SLC3A2, SMG5, STRAP, TARDBP, TGM2, USP10, USP11, VDAC1, ZNF90
